Paper: PMC9732013
Gene lists read by software from the paper's tables and supplementary files (Rummagene). Names were converted to human gene symbols, whatever the organism studied; row order is not kept.

Column: fphar-13-892594.pdf-3-GeneSymbol
Genes (47): ADD1 ADI1 AKAP12 APOC1 APOE APOL2 AQP3 BST2 C1QC CARD6 CCL5 CD36 CHN2 CLIC2 CXCL12 CXCL16 DNMT3A GBA1 H3C4 HAAO HENMT1 HM13 IFIT2 IGFBP4 LST1 MAP3K11 MMP14 MMP9 PALM PARP10 PDE2A PHC2 PSMB9 RAB29 RASAL3 S1PR4 SDSL SPNS2 SPOCD1 SPP1 TAGLN THSD7A TNNI2 TRIM34 VARS1 VMO1 VWCE

Column: fphar-13-892594.pdf-4-GeneSymbol
Genes (5): CD52 H2BC12 IGFLR1 PIEZO2 RCC2

Column: fphar-13-892594.pdf-5-GeneSymbol
Genes (11): ANKRD12 AP3S1 ATRN HSPA1B LPIN1 NR1D1 PRR4 SCAMP1 SDC4 TDRD1 ZAR1L
